Source: Rummagene, which extracts columns of genes from supplementary tables. Genes are given as human symbols even where the study used another organism, and not in the table's order.

Genes (11): CBX8, ETV6, HIC1, ISL2, MAP2K1, RXRA, SPI1, TAL1, TLE3, XRCC3, ZMIZ1
Column: DataSheet_1.xlsx-Table_S5A-Monocyte_Activity_Module_Cell_Death_Subnetwork; DataSheet_1.xlsx-Table_S5A-Unnamed_1
Caption: low CD4+ T-cells and high CD14+ monocytes accurately and were considered for validation ( **Supplemental Table S7A**)  Partial least squares discriminant analysis. (A) Calibration cohort (ACCESS) classification accuracy based on number of correctly and incorrectly classified subjects in each specific transcription factor model on the first principal component. (B) Classification accuracy on the UCSF validation cohort determined for each specific transcription factor model based on PLS-DA and receiver operating characteristic (ROC) curve area under the curve (AUC). Comparison to negative control models were performed on ROC curve AUC using Venkatraman’s test with 10,000 bootstraps (p-value <0.05 was considered significant). (C) Classification accuracy on the UIC STAR validation cohort determined for TLE3, CBX8, red random, and lightgreen random PLS-DA models based on ROC curve AUC using Venkatraman’s test with 10,000 bootstraps (p-value <0.05 was considered significant). (D) Normalized expression of TLE3 and CBX8 target genes as well as red and lightgreen module random gene lists in the UIC STAR cohort. (E) Variable importance in projection (VIP) scores for PLS-DA model  Click here for additional data file

Genes (116): ADAMTSL4, ADM, AIF1, AMPD2, ARRB1, ATP6V0D1, BATF2, BATF3, BCL6, BID, BST1, CA2, CD1D, CD300A, CD33, CDH23, CDKN1C, CHMP4B, CIITA, CLEC4E, CSF1R, CSF3R, CTSB, CTSD, ETS2, FCER1G, FCGR1A, FCGR2A, FCN1, FGD2, FGR, FTH1, G6PD, GAB2, GAS7, GLUL, GRAMD4, GRB2, GRINA, HCK, HIC1, HMOX1, HRH2, ICAM1, IGFBP2, IL15RA, IMPDH1, INSR, IRF1, IRF8, JDP2, LGALS3, LGALS9, LRG1, LRP1, LTBR, MACROH2A1, MAFB, METRNL, MICAL1, MYD88, NACC2, NEURL1, NFAM1, NFKB2, NOD2, P2RX1, PAK1, PGK1, PLAGL2, PLEKHO1, PLXNB2, PRKCD, PSAP, PTAFR, PYGL, RAB20, RAB24, RAB8A, RAC1, RASGRP4, RELT, RILPL2, RNF130, RXRA, SDC4, SERPING1, SFTPD, SH2B3, SIAH2, SLC11A1, SMARCD3, SOCS1, SPI1, SRC, STK40, SULF2, SUSD6, TCIRG1, TESC, THBS1, TIMP2, TM9SF4, TMEM127, TNFAIP2, TNFRSF10B, TOLLIP, TPD52L2, TYMP, VASP, VPS37C, WARS1, ZMIZ1, ZNF385A, ZNF385D, ZNF784
Column: DataSheet_1.xlsx-Table_S5A-Unnamed_2; DataSheet_1.xlsx-Table_S5A-Unnamed_3

Genes (36): ARHGAP35, ARID1B, BPTF, CDK2, CRY1, DNMT3B, EMSY, GTF3A, HLF, HMBOX1, IGF1R, INO80, KDM4C, KMT2A, KMT2C, MORC2, POU2F1, PRKCQ, RORA, RPA1, SCML2, SIN3A, STAT4, STN1, ZBTB40, ZFP3, ZKSCAN1, ZNF195, ZNF236, ZNF264, ZNF302, ZNF317, ZNF382, ZNF445, ZNF7, ZNF75A
Column: DataSheet_1.xlsx-Table_S5B-Lymphocyte_Survival_Module_Cell_Cycle_Subnetwork; DataSheet_1.xlsx-Table_S5B-Unnamed_1

Genes (9): ATM, BBS4, BIRC6, CCP110, CD28, CEP41, LEF1, NPR2, RGCC
Column: DataSheet_1.xlsx-Table_S5B-Unnamed_2; DataSheet_1.xlsx-Table_S5B-Unnamed_3

Genes (5): CBX8, ETV6, SPI1, TLE3, XRCC3
Column: DataSheet_1.xlsx-Table_S7A-Calibration_Cohort_ACCESS_PLS-DA_Models; DataSheet_1.xlsx-Table_S7B-Validation_Cohort_UCSF_PLS-DA_Models

Genes (196): ADAM19, ADAMTSL4, ADCY4, ADM, AIF1, AKAP8L, AMPD2, AREG, ARRB1, ATP2A2, ATP5PO, ATP6V0D1, AUTS2, BATF2, BATF3, BCL6, BID, BST1, BTBD19, C11orf21, CARMIL2, CBX8, CCDC88B, CD1D, CD300A, CD33, CDH23, CDKN1C, CHCHD3, CHMP4B, CLEC2B, CLEC4E, CNTLN, COLGALT2, CPEB2, CSF1R, CSF3R, CTSB, CTSD, CXCL8, DENND4B, DFFB, DHX38, DR1, EIF1, EIF5A2, EME2, EPS8, ERAP2, ETS2, FAM168B, FCER1G, FCGR1A, FCGR2A, FCHSD1, FCN1, FGD2, FGR, FLYWCH1, FOXO3, FTH1, FUS, G6PD, GAB2, GALK2, GAS7, GLUL, GPR107, GRB2, GRINA, HCK, HIC1, HMOX1, HOXB3, HRH2, ICAM1, IK, IL15RA, IMPDH1, INTS1, IRF1, IRF8, JARID2, JDP2, JOSD1, KATNA1, KIFC2, KRABD2, LGALS3, LGALS9, LRG1, LRP1, LRRFIP1, LRRFIP2, LTBR, MACROH2A1, MAFB, MAN2C1, MED26, MED6, METRNL, MICAL1, MICB, MIDEAS, MRPL19, MTSS2, MYD88, MZT1, NACC2, NEURL1, NFAM1, NFKB2, NLK, NOD1, NOD2, NSD1, P2RX1, PAK1, PAM, PELI1, PGK1, PIK3CG, PLAU, PLCXD1, PLEC, PLEKHO1, PLXNB2, PPP6R2, PRKCD, PRMT7, PSAP, PTAFR, PTGER2, PYGL, RAB20, RAB24, RAB27B, RAB8A, RAC1, RASGRP4, RELT, RILPL2, RNF130, RXRA, SCLT1, SELL, SERPING1, SFTPD, SGSH, SH2B3, SIAE, SIAH2, SIPA1L3, SLC11A1, SLC2A4RG, SLC39A13, SLC4A10, SLC5A2, SLC5A6, SMARCD3, SMG5, SORL1, SPI1, SPTY2D1, SRC, STK40, SULF2, SUSD2, SUSD6, TAFA2, TCIRG1, TESC, THBS1, TIMP2, TLE3, TM9SF4, TMEM127, TMEM230, TNFAIP2, TNFAIP3, TNFRSF10B, TNK2, TOLLIP, TPD52L2, TRIAP1, TRMO, TYMP, USP49, VASP, VPS37C, WDR70, ZNF385A, ZNF598, ZNF678, ZNF784, ZYG11B
Column: DataSheet_1.xlsx-Table_S7D-Target_Gene_Ensembl_ID

Genes (203): ADAM19, ADAMTSL4, ADCY4, ADM, AIF1, AKAP8L, AMPD2, AREG, ARRB1, ATP2A2, ATP5PO, ATP6V0D1, AUTS2, BATF2, BATF3, BCL6, BID, BST1, BTBD19, C11orf21, CARMIL2, CBX8, CCDC88B, CD1D, CD300A, CD33, CDH23, CDKN1C, CHCHD3, CHMP4B, CLEC2B, CLEC4E, CNTLN, COLGALT2, CPEB2, CSF1R, CSF3R, CTSB, CTSD, CXCL8, DENND4B, DFFB, DHX38, DR1, DXO, EIF1, EIF5A2, EME2, EPS8, ERAP2, ETS2, FAM168B, FCER1G, FCGR1A, FCGR2A, FCHSD1, FCN1, FGD2, FGR, FLYWCH1, FOXO3, FTH1, FUS, G6PD, GAB2, GALK2, GAS7, GLUL, GOLGA8N, GPR107, GRB2, GRINA, HCK, HIC1, HLA-DMB, HMOX1, HOXB3, HRH2, ICAM1, IK, IL15RA, IMPDH1, INTS1, IRF1, IRF8, JARID2, JDP2, JOSD1, KATNA1, KIFC2, KRABD2, LGALS3, LGALS9, LONRF1, LRG1, LRP1, LRRFIP1, LRRFIP2, LTBR, MACROH2A1, MAFB, MAN2C1, MED26, MED6, METRNL, MICAL1, MICB, MIDEAS, MRPL19, MTSS2, MYD88, MZT1, NACC2, NEURL1, NFAM1, NFKB2, NLK, NOD1, NOD2, NSD1, P2RX1, PAK1, PAM, PELI1, PGK1, PHF1, PIK3CG, PLAU, PLCXD1, PLEC, PLEKHO1, PLXNB2, PPP6R2, PRKCD, PRMT7, PRTN3, PSAP, PTAFR, PTGER2, PYGL, RAB20, RAB24, RAB27B, RAB8A, RAC1, RASGRP4, RELT, RILPL2, RNF130, RXRA, SCLT1, SELL, SERPING1, SFTPD, SGSH, SH2B3, SIAE, SIAH2, SIPA1L3, SLC11A1, SLC2A4RG, SLC39A13, SLC4A10, SLC5A2, SLC5A6, SMARCD3, SMG5, SORL1, SPI1, SPTY2D1, SRC, STK40, SULF2, SUSD2, SUSD6, SYNGAP1, TAFA2, TCIRG1, TESC, THBS1, TIMP2, TLE3, TM9SF4, TMEM127, TMEM230, TNFAIP2, TNFAIP3, TNFRSF10B, TNK2, TOLLIP, TPD52L2, TRIAP1, TRMO, TYMP, USP49, VASP, VPS37C, WDR70, ZNF385A, ZNF598, ZNF678, ZNF784, ZYG11B
Column: DataSheet_1.xlsx-Table_S7D-Target_Gene_HGNC_ID

Genes (102): ADAMTSL4, ADM, AIF1, AMPD2, ARRB1, ATP6V0D1, BATF2, BATF3, BCL6, BID, BST1, CD1D, CD300A, CD33, CDH23, CDKN1C, CHMP4B, CLEC4E, CSF1R, CSF3R, CTSB, ETS2, FCER1G, FCGR1A, FCGR2A, FCN1, FGD2, FGR, FTH1, G6PD, GAB2, GAS7, GLUL, GRB2, GRINA, HCK, HIC1, HMOX1, HRH2, ICAM1, IL15RA, IMPDH1, IRF1, IRF8, JDP2, LGALS3, LGALS9, LRG1, LTBR, MACROH2A1, MAFB, METRNL, MICAL1, MYD88, NACC2, NEURL1, NFAM1, NFKB2, NOD2, P2RX1, PAK1, PGK1, PLEKHO1, PLXNB2, PRKCD, PSAP, PTAFR, PYGL, RAB20, RAB24, RAB8A, RAC1, RASGRP4, RELT, RILPL2, RNF130, RXRA, SERPING1, SFTPD, SH2B3, SIAH2, SLC11A1, SMARCD3, SPI1, SRC, STK40, SULF2, SUSD6, TCIRG1, TESC, THBS1, TIMP2, TM9SF4, TMEM127, TNFAIP2, TNFRSF10B, TOLLIP, TPD52L2, TYMP, VASP, VPS37C, ZNF784
Column: DataSheet_1.xlsx-Table_S7E-Unnamed_1; DataSheet_1.xlsx-Table_S7E-Unnamed_2; DataSheet_1.xlsx-Table_S7E-Unnamed_8; DataSheet_1.xlsx-Table_S7E-Unnamed_9

Genes (87): ADAMTSL4, ADM, AMPD2, ARRB1, ATP6V0D1, BATF2, BATF3, BCL6, CD1D, CD300A, CD33, CDH23, CDKN1C, CHMP4B, CSF1R, CSF3R, CTSB, CTSD, FCER1G, FCGR1A, FCGR2A, FCN1, FGD2, FGR, FTH1, G6PD, GLUL, GRB2, GRINA, HCK, HMOX1, HRH2, ICAM1, IL15RA, IMPDH1, IRF8, JDP2, LGALS3, LGALS9, LRG1, LRP1, LTBR, MACROH2A1, METRNL, MICAL1, MYD88, NACC2, NEURL1, NFAM1, NFKB2, NOD2, P2RX1, PGK1, PLEKHO1, PLXNB2, PRKCD, PSAP, PTAFR, RAB20, RAB24, RAB8A, RAC1, RASGRP4, RELT, RILPL2, RXRA, SERPING1, SFTPD, SIAH2, SLC11A1, SMARCD3, SPI1, SRC, STK40, SULF2, TCIRG1, TESC, TIMP2, TM9SF4, TNFRSF10B, TOLLIP, TPD52L2, TYMP, VASP, VPS37C, ZNF385A, ZNF784
Column: DataSheet_1.xlsx-Table_S7E-Unnamed_15; DataSheet_1.xlsx-Table_S7E-Unnamed_16; DataSheet_1.xlsx-Table_S7E-Unnamed_22; DataSheet_1.xlsx-Table_S7E-Unnamed_23

Paper: PMC9608777
